Paper: PMC9643354
Source: Rummagene, which extracts columns of genes from supplementary tables. Genes are given as human symbols even where the study used another organism, and not in the table's order.

Column: 41598_2022_23512_MOESM1_ESM.docx-0-AKAP9
Caption: blood leukocytes. Coding and splice-site regions of 56 genes including LQTS-related genes (Supplementary Table **1**)  Supplementary Information
Genes (12): CACNA1C, CACNA2D1, CACNB2, CALM1, CALM2, CALM3, CAMK2D, CASQ2, CAV3, CHRM2, CTNNA3, DPP6

Column: 41598_2022_23512_MOESM1_ESM.docx-0-DSC2
Caption: blood leukocytes. Coding and splice-site regions of 56 genes including LQTS-related genes (Supplementary Table **1**)  Supplementary Information
Genes (13): DSG2, DSP, GJA1, GJA5, GPD1L, HCN4, JUP, KCNA5, KCND3, KCNE1, KCNE2, KCNE3, KCNE4

Column: 41598_2022_23512_MOESM1_ESM.docx-0-KCNE5
Caption: blood leukocytes. Coding and splice-site regions of 56 genes including LQTS-related genes (Supplementary Table **1**)  Supplementary Information
Genes (13): KCNH2, KCNIP2, KCNJ2, KCNJ3, KCNJ5, KCNJ8, KCNN2, KCNQ1, LMNA, MYBPC3, MYH6, NCS1, PKP2

Column: 41598_2022_23512_MOESM1_ESM.docx-0-RANGRF
Caption: blood leukocytes. Coding and splice-site regions of 56 genes including LQTS-related genes (Supplementary Table **1**)  Supplementary Information
Genes (13): RYR2, SCN10A, SCN1B, SCN2B, SCN3B, SCN4B, SCN5A, SLC8A1, SNTA1, TCAP, TMEM43, TRDN, TRPM4
